Paper: PMC10982677
Gene lists read by software from the paper's tables and supplementary files (Rummagene). Names were converted to human gene symbols, whatever the organism studied; row order is not kept.

Column: SRT-30-e13624.nxml-TABLE_1-Gene_name
Genes (9): CD14 CD53 ICAM1 MYC NCF2 PTGS2 S100A8 SOD2 TLR4
